Paper: PMC11259737
Source: Rummagene, which extracts columns of genes from supplementary tables. Genes are given as human symbols even where the study used another organism, and not in the table's order.

Column: main.nxml-Table_2-Gene_names
Genes (64): CELF1, ADK, FAM107B, RUFY2, PC, RABGAP1L, SUPT20H, FLI1, PPP6R3, PDHX, HPS5, GDI2, ARFGAP2, CHST15, ZFP91, TIMELESS, RHOF, RAB18, CCDC7, IFFO1, PDE3B, PTPRE, GCN1, SLC25A3, MYBPC3, ARHGAP32, CXCR5, ITFG2, CSDE1, MED13L, SFMBT2, MCU, RAB3IP, ATP2B1, MOB2, AGO1, DRAM1, SCAF11, CCNY, KANSL2, NUP98, SLC38A1, IFT46, OSBPL5, AMOTL1, TRIM22, SIK3, NUP107, ZEB1, CSTF3, VPS33A, CD44, MRPS35, RSF1, CAPRIN1, STIM1, CRY2, HIPK3, MED17, NOLC1, CCDC91, USP48, NEMP1, FADS2
